Gene lists read by software from the paper's tables and supplementary files (Rummagene). Names were converted to human gene symbols, whatever the organism studied; row order is not kept.

Genes (5): ABO, DPP9, FUT2, IFNAR2, LZTFL1
Column: fped-11-1082083.nxml--Genetic_variable

Paper: PMC9981971
